Paper: PMC2263127 (part 8 of 9)
Source: Rummagene, which extracts columns of genes from supplementary tables. Genes are given as human symbols even where the study used another organism, and not in the table's order.

Column: pone.0001816.s001.xls-ERBB2_down_Creighton-Symbol
Genes (1272): AASDHPPT, ABCB7, ABCD3, ABCE1, ABHD10, ABHD5, ABLIM1, ACADM, ACAT1, ACKR3, ACP1, ACTR5, ACTR6, ACTR8, ADAM22, ADAM9, ADAT1, ADCY3, ADCY9, ADGRG1, ADH5, ADIPOR2, ADNP, ADORA1, ADSL, AGFG1, AGL, AGO1, AHCTF1, AHCY, AIMP1, AIRIM, AK2, AKAP12, AKTIP, ALDH3A2, ALG6, AMD1, ANAPC1, ANAPC5, ANGEL1, ANKRD28, ANKRD36B, ANP32E, ANTXR1, ANXA3, AOX1, AP2B1, AP4E1, AP4S1, APAF1, APC, API5, APIP, APOOL, APPL1, APPL2, AQR, AREG, ARFGEF1, ARHGAP11A, ARHGAP29, ARHGAP5, ARHGAP8, ARHGEF12, ARHGEF7, ARHGEF9, ARL1, ARL5A, ARL6IP1, ARMCX1, ARMCX3, ARMCX6, ARPC5L, ASAP2, ASNSD1, ASPM, ASS1, ATAD2, ATF1, ATG3, ATG5, ATP11A, ATP2B1, ATP5F1A, ATP5F1C, ATP5ME, ATP5MJ, ATP5MK, ATP5PB, ATP5PO, ATP6V1C1, ATP6V1C2, ATP8B1, AUNIP, AURKA, AVL9, AZI2, AZIN1, B4GALT5, BACH1, BAG2, BAG3, BARD1, BAZ1A, BBS7, BCL11B, BCL2, BCL2L13, BCOR, BIRC5, BLNK, BLVRA, BMERB1, BMP6, BMP7, BMPR1A, BRCA1, BRCA2, BRCC3, BRIX1, BTF3, BUB1, BUB1B, C1QBP, C1orf50, C2CD5, C7orf25, C8orf33, C9orf40, C9orf78, CACNA1D, CAMTA1, CAND1, CAPN7, CASP3, CASP6, CAT, CBFB, CBR1, CBX3, CCDC170, CCDC25, CCDC28A, CCDC59, CCNB1, CCNB2, CCNC, CCNE2, CCNL1, CCT2, CCT3, CCT5, CCT6A, CCT8, CD24, CD302, CD58, CDC123, CDC16, CDC27, CDC40, CDC6, CDC7, CDC73, CDK13, CDV3, CDYL, CEBPZ, CELSR2, CELSR3, CENPA, CENPE, CENPF, CENPI, CEP43, CEP68, CHD1, CHD9, CHEK1, CHERP, CHMP2B, CHMP5, CHORDC1, CHST5, CHTOP, CIAO2B, CIAPIN1, CISH, CKS1B, CKS2, CLASP1, CLDN1, CLDND1, CLIC3, CLIP1, CLN8, CMAS, CMPK1, CNBP, CNDP2, CNOT7, COA4, COASY, COL5A1, COMMD8, COPS4, COPS5, COX11, CPNE1, CPOX, CPS1, CPT2, CRBN, CREB1, CRYZ, CSE1L, CSNK1G2, CSNK2A1, CSRP3, CSTF3, CTBP1, CTBS, CTNNAL1, CTPS1, CTPS2, CTR9, CTSD, CUL1, CUL5, CXCL12, CYB5A, CYCS, CYFIP1, CYP26B1, DARS1, DARS2, DBF4, DBN1, DCAF10, DCAF6, DCK, DCPH1, DDX23, DDX27, DENND4C, DENR, DEPTOR, DHX15, DIAPH2, DICER1, DIMT1, DKC1, DLAT, DLC1, DLGAP5, DMC1, DMXL2, DNAAF1, DNAJA1, DNAJA3, DNAJC10, DNAJC13, DNAJC9, DNM1L, DNMT3B, DNPEP, DONSON, DPH5, DR1, DSCC1, DSE, DSG2, DSN1, DTL, DTNA, DTX4, DUS2, DUS4L, DUSP11, DYNLT3, DYRK2, E2F5, E2F6, E2F8, EBAG9, EBNA1BP2, ECHDC1, ECI2, ECPAS, ECT2, EDEM1, EEA1, EEF1B2, EFHD1, EGR3, EHBP1, EIF1, EIF1AX, EIF2B1, EIF2B4, EIF2S1, EIF2S2, EIF3C, EIF3E, EIF3H, EIF3M, EIF4E, EIF4ENIF1, EIF4G2, EIF5, ELOC, ELOVL5, ELOVL6, ELP4, EMC2, EMG1, ENTPD1, ENY2, EP400, EPCAM, EPS15, EPS8, ESD, ESR1, ETAA1, ETNK1, EXOG, EXOSC10, EXOSC2, EXOSC8, EXOSC9, EXTL2, FABP5, FAIM, FAM216A, FASTK, FASTKD2, FASTKD4, FBXL5, FBXO11, FBXO28, FBXO41, FBXO5, FECH, FERMT1, FERMT2, FGFR4, FJX1, FLNB, FN3KRP, FOCAD, FPGT, FUT8, FXN, G3BP2, GAGE1, GAGE4, GAK, GALC, GALNT12, GAPVD1, GAR1, GART, GAS2L1, GCFC2, GCN1, GDI2, GEMIN4, GEMIN6, GET1, GGH, GINS4, GLA, GLMN, GLO1, GLS, GLUL, GMFB, GMNN, GNG5, GNL2, GNL3L, GNPTAB, GOLGA4, GOSR1, GOT2, GPC5, GPD1L, GPN3, GPSM2, GRHPR, GRM8, GRPEL1, GRSF1, GSTM3, GTF2E1, GTF2F2, GTF2H1, GTF2H2, GTF2H3, GTF3C1, GTF3C2, GTPBP4, GULP1, H2AZ2, H3-3B, HAUS3, HAUS6, HBA1, HDAC2, HDDC2, HEATR1, HECA, HELZ, HEMK1, HEMK2, HIC2, HIF1A, HIPK1, HLA-F, HLTF, HMGB2, HMGCR, HMGN1, HMGXB4, HNRNPA0, HNRNPA3, HNRNPD, HNRNPDL, HNRNPH1, HNRNPK, HPGD, HS2ST1, HSP90AA1, HSPA13, HSPA14, HSPA4L, HSPB8, HSPE1, HTATIP2, HUS1, IARS1, ICE1, ID2, IER3IP1, IFT52, IFT57, IFT74, IGF1R, IGSF3, IL37, ILF3, IMMT, IMPDH2, INPP5F, INSIG2, INSM1, INSR, INTS8, IPO5, IPO9, IQCB1, IQSEC1, IRS1, IRS2, ISCA1, ISCU, ISG20L2, ITFG1, ITGA2, ITGAE, ITGB3, ITGB3BP, ITM2A, ITPK1, ITPRID2, ITSN1, ITSN2, IVD, JAK2, JMJD6, KANK1, KARS1, KAT8, KATNA1, KATNBL1, KCMF1, KCNK15, KCNK5, KCTD3, KHDRBS1, KIF15, KIF1B, KIF2A, KIF2C, KIF3C, KIF5C, KIFBP, KIN, KLF10, KLF11, KLF6, KLHL23, KLHL5, KPNA1, KPNA2, KRR1, KRT13, KTN1, LAMTOR2, LAMTOR3, LAMTOR5, LAP3, LAPTM4A, LAPTM4B, LARP4, LARS2, LAT2, LDLRAD4, LIMK2, LIMS1, LIN7C, LIPT1, LONP1, LRFN4, LRIG1, LRRC1, LRRC40, LRRC8B, LRRC8D, LSM1, LSM3, LSM6, LSM7, LTA4H, LTBP1, LYPLA1, LYRM2, MACF1, MAD2L1, MAEA, MAGOH, MAK16, MALT1, MAN1A2, MANF, MAP3K5, MAP3K8, MAP4K3, MAP7, MAPT, MARK3, MATCAP2, MBD2, MBD4, MBD5, MBIP, MBNL2, MBP, MBTPS2, MCL1, MCM10, MCM2, MCM6, MCM9, MCTP1, MDC1, MDH1, ME1, MECOM, MED13, MED17, MED21, MED7, MELK, MEST, MET, METAP2, METTL3, METTL5, MICAL2, MIS18A, MLF1, MLH3, MMD, MME, MOB4, MOCS2, MORC2, MORC3, MOSPD2, MPC2, MPHOSPH10, MPHOSPH9, MRE11, MRM2, MRPL12, MRPL13, MRPL15, MRPL16, MRPL17, MRPL18, MRPL19, MRPL3, MRPL9, MRPS22, MRPS30, MRPS35, MRPS6, MRS2, MRTO4, MSH2, MSH3, MSH6, MSMB, MSMO1, MTCP1, MTDH, MTERF3, MTF2, MTFR1, MTHFD1, MTHFD2, MTIF2, MTM1, MTMR1, MTUS1, MYB, MYBL1, MYC, MYCBP, MYH7B, MYNN, MYT1, NAE1, NAP1L1, NAPG, NARF, NARS1, NASP, NBPF1, NBPF14, NCAM2, NCAPD3, NCAPH, NCBP2, NCK1, NCKAP1, NDUFA6, NDUFA8, NDUFAB1, NDUFAF4, NDUFAF7, NDUFS5, NDUFV2, NEK2, NEK3, NEK4, NELFA, NET1, NETO2, NFIB, NFX1, NFYB, NGLY1, NHERF1, NHP2, NIF3L1, NIPSNAP2, NIT2, NME2, NMU, NOC3L, NOL11, NOL7, NOL8, NOL9, NOLC1, NOP10, NOP14, NOP16, NOP56, NOTCH2, NPAT, NPEPPS, NPM1, NPY1R, NR2C1, NR4A2, NR5A2, NRCAM, NRDC, NREP, NRIP1, NSD1, NSD2, NT5E, NTAN1, NTAQ1, NUBPL, NUCKS1, NUDT6, NUP107, NUP210, NUP37, NUP43, NUP93, OAZ1, ODC1, ORC2, ORC3, ORC4, ORC6, OSBPL11, OSBPL8, OSBPL9, OSGEPL1, OTUD4, P2RX4, P3H4, PABPC4, PAICS, PAK1IP1, PALLD, PAPOLA, PAPOLB, PARD6B, PAWR, PAXBP1, PBK, PBX1, PCCB, PCDH11X, PCM1, PCMT1, PCNP, PCP4, PDCD10, PDCD11, PDCD2, PDCD4, PDCL, PDCL3, PDE6D, PDGFRL, PDHX, PDS5A, PDSS1, PDZK1, PES1, PEX1, PEX3, PFDN4, PFKP, PFN2, PGM1, PGR, PGS1, PHACTR2, PHF10, PHF20, PHTF2, PIGF, PIK3C2A, PIK3C2B, PIK3C3, PIK3R4, PISD, PITRM1, PKN2, PKNOX1, PKP4, PLAGL1, PLCH1, PLEKHB2, PLGRKT, PLK1, PLK4, PLOD2, PLPP3, PMAIP1, PMPCB, PNMA1, PNN, POLD2, POLE2, POLG2, POLI, POLQ, POLR1G, POLR2E, POLR2J2, POLR2L, POLR3E, POLR3G, POP1, PPA2, PPAT, PPIA, PPID, PPIG, PPM1B, PPM1D, PPOX, PPP1CC, PPP2R2A, PPP2R3C, PPP3CC, PPP3R1, PPP4R1, PPP4R3B, PPWD1, PRCP, PRDM4, PRDX6, PRELID3A, PRICKLE4, PRIM1, PRKCD, PRKCI, PRKD3, PROS1, PRP4K, PRPF31, PRPF38B, PRPF40A, PRPS2, PRRC2C, PSMA1, PSMA2, PSMA5, PSMA6, PSMA7, PSMB1, PSMB7, PSMC1, PSMC3IP, PSMD1, PSMD4, PSMG1, PSPH, PSTPIP2, PTGER3, PTP4A2, PTPN2, PTPN22, PTRH2, PUM3, PUS1, PWP1, PXDN, QKI, QTRT2, R3HDM1, RAB27A, RAB31, RAB38, RAB40B, RAB5A, RAB5IF, RABEPK, RABGGTB, RAD21, RAD51AP1, RAD54B, RAE1, RAF1, RAI14, RALA, RALBP1, RALGAPA1, RAN, RANBP1, RANBP2, RANBP6, RAP1A, RAP2B, RAPGEFL1, RASGRP1, RB1CC1, RBBP6, RBM26, RBM3, RBM39, RBM8A, RBPJ, RCN2, RDH11, RECQL, REEP5, REL, REPIN1, RET, RFC1, RFC4, RFC5, RHEB, RHOBTB3, RINT1, RIOX1, RIOX2, RIPK2, RLIM, RLN2, RMC1, RMDN1, RMI1, RMND1, RNF13, RNF138, RNF34, RNF38, RNF4, RO60, ROCK1, RPF1, RPL10, RPL12, RPL14, RPL15, RPL17, RPL22, RPL23, RPL26L1, RPL27A, RPL31, RPL32, RPL39L, RPL5, RPL7, RPLP2, RPP30, RPP40, RPRD1A, RPS11, RPS12, RPS15, RPS15A, RPS2, RPS20, RPS27A, RPS4X, RPS7, RRAS2, RRM1, RRP15, RRP1B, RRS1, RSBN1, RSL1D1, RSU1, RTCA, RTCB, RUVBL1, RUVBL2, RWDD3, S100PBP, SACM1L, SAP30, SART3, SBNO1, SCAF8, SCG2, SCNM1, SCRIB, SCT, SDC2, SEC23A, SEC24B, SEC61B, SEC62, SEMA3B, SERBP1, SERP1, SET, SETMAR, SF3A3, SF3B1, SGCB, SGK3, SH3BP5, SH3GL3, SH3GLB1, SHCBP1, SIAH1, SIAH2, SINHCAF, SIPA1L1, SKIL, SKP2, SLBP, SLC16A1, SLC20A1, SLC25A15, SLC25A16, SLC25A24, SLC25A32, SLC25A51, SLC26A2, SLC26A4, SLC2A1, SLC30A9, SLC35A3, SLC35D1, SLC35E1, SLC35E3, SLC35F2, SLC37A4, SLC39A14, SLC4A7, SLC71A2, SLC7A5, SLK, SMAD2, SMAD7, SMARCA5, SMARCE1, SMC4, SMC5, SMC6, SMN1, SMU1, SMURF2, SNRNP200, SNRPD1, SNRPD3, SNRPE, SNX10, SNX24, SNX27, SNX4, SOCS2, SOCS6, SOD2, SON, SORD, SP3, SPAG5, SPAST, SPATA7, SPC25, SRGAP2, SRP72, SRR, SRSF1, SRSF11, SRSF3, SRSF7, SS18, SS18L2, SSB, SSX2IP, ST8SIA3, STAM, STAMBP, STARD13, STARD7, STATH, STIL, STK17A, STK4, STOML2, STRAP, STRN3, STS, STUB1, STX16, STX4, STXBP3, SUMO1, SUMO2, SUPT7L, SUSD4, SUZ12, SYNE2, SYNJ2, SYT17, TAB2, TACC1, TACC3, TAF1B, TAF1D, TAF2, TAF9, TANK, TARS1, TASOR, TASOR2, TATDN2, TBC1D1, TBC1D16, TBC1D31, TBC1D5, TBL1X, TBP, TCF3, TCFL5, TCN1, TCP1, TDG, TDRD3, TEFM, TENT4A, TEX10, TFAM, TFB1M, TFDP1, TFF1, TFRC, TGIF2, TGOLN2, TGS1, TIA1, TIAM1, TIMM17A, TIMM9, TLK2, TMA7, TMED5, TMEM126B, TMEM184C, TMEM43, TMF1, TMOD2, TMPO, TMPRSS3, TMX1, TNPO1, TOP2A, TOP2B, TOPBP1, TPD52, TPD52L1, TPGS2, TPP2, TPRKB, TRA2B, TRAK2, TRAM1, TRAP1, TRDMT1, TRG, TRIP11, TRIP13, TRRAP, TSC22D2, TSEN2, TSEN34, TSKU, TSLIG3A, TSPAN4, TST, TTC1, TTC39A, TTF2, TTI2, TTK, TUBA1A, TUBB, TUBB6, TUBD1, TUBG1, TUFM, TWF1, TWSG1, TXN, TXNL4A, TYW2, U2SURP, UBA2, UBA5, UBAP1, UBAP2, UBAP2L, UBE2D1, UBE2E1, UBE2K, UBE2L3, UBE2V2, UBE3A, UBE3B, UBL3, UBP1, UBR5, UCHL5, UCK2, UEVLD, UGP2, UGT2B15, ULK2, UMPS, UNC13B, UPF3A, UQCC1, UQCRC2, URB2, USO1, USP1, USP13, USP32, USP39, USP46, USP9X, UST, UTP11, UTP18, UTP20, UTP25, UTP3, UTP6, VAPA, VCP, VDAC3, VPS13A, VPS35, VPS45, VPS4B, VRK1, VRK2, VTN, WASF1, WASHC4, WBP4, WDR12, WDR3, WDR43, WNK1, WRN, WTAP, WWTR1, XPO7, XRCC4, YBX3, YEATS4, YTHDC1, YTHDF3, YWHAQ, YY1, ZBTB10, ZBTB11, ZBTB5, ZC3H13, ZC3H15, ZCCHC2, ZFAND1, ZFP64, ZFR, ZFY, ZKSCAN1, ZMYM1, ZMYM4, ZNF141, ZNF142, ZNF146, ZNF200, ZNF236, ZNF239, ZNF254, ZNF267, ZNF350, ZNF354A, ZNF430, ZNF432, ZNF492, ZNF544, ZNF551, ZNF701, ZNF83, ZNF84, ZNF91, ZZZ3

Column: pone.0001816.s001.xls-MEK_down_Creighton-Symbol
Genes (1100): AAR2, ABCA5, ABCB7, ABCC5, ABHD10, ABITRAM, ABLIM1, ACAA2, ACACB, ACKR3, ACP1, ACTR1B, ACTR5, ADAR, ADCK2, ADGRG1, ADH5, ADIPOR2, ADIRF, ADO, ADORA1, ADSL, AGL, AHCY, AHCYL1, AIMP2, AIRIM, AKAP12, AKR1A1, AKTIP, ALAD, ALDH9A1, ALDOC, AMPD2, AMZ2, ANAPC1, ANAPC5, ANGEL1, ANK3, ANKRD13A, ANKRD36B, ANP32E, ANXA7, ANXA9, AOPEP, AOX1, AP2B1, AP3S2, APAF1, APEX1, APOA1, APOE, AQR, AR, ARFGEF1, ARHGAP11A, ARHGAP29, ARHGAP8, ARHGEF9, ARID5B, ARL1, ARL15, ARL4A, ARL6IP5, ARL8B, ARMCX1, ARMCX3, ARMCX6, ASNSD1, ASS1, ATAD2, ATF1, ATF4, ATG5, ATP13A1, ATP5F1A, ATP5F1C, ATP5F1E, ATP5IF1, ATP5MC1, ATP5ME, ATP5PB, ATP6V0E1, ATP6V1A, ATP8B1, ATP9A, ATPAF2, ATRAID, ATXN7, AUH, AURKA, AUTS2, AVL9, AZI2, B2M, BAG2, BAMBI, BARD1, BATF, BBS4, BBS7, BBS9, BBX, BCAS2, BCKDHA, BCL11B, BCL2, BCL2L13, BCS1L, BDH1, BDKRB2, BEX3, BFSP1, BHLHE40, BIRC5, BLMH, BLNK, BLVRA, BMERB1, BNIP3, BNIP3L, BRCC3, BTD, BTN2A1, BUB1B, C19orf53, C1D, C1QBP, C2CD5, C7orf25, C8orf33, C9orf40, CA11, CALCOCO2, CALHM2, CALML5, CAMKK2, CAMLG, CAPN7, CAPRIN2, CAPZA1, CAPZA2, CAT, CCDC170, CCDC25, CCDC28A, CCNB2, CCNC, CCNL1, CCT2, CCT3, CCT6A, CCT8, CD24, CD320, CD44, CD58, CD59, CDC16, CDC40, CDC42EP2, CDC42EP4, CDC73, CDK5, CDV3, CEBPZ, CELSR2, CEMIP2, CENPF, CEP170, CEP43, CEPT1, CES2, CETN3, CFLAR, CHERP, CHM, CHST12, CHST5, CHTOP, CIAPIN1, CISH, CITED2, CKS1B, CLCC1, CLCN7, CLK3, CLPX, CMTM6, CNDP2, CNOT1, CNOT6, COA3, COASY, COMMD4, COMMD8, COPB2, COQ3, COX5A, COX5B, COX6C, CPOX, CRBN, CRTAP, CRYZ, CSDE1, CSE1L, CSNK2A1, CSRP1, CSTA, CSTF1, CSTF3, CTBP1, CTBS, CTPS2, CUL1, CXCL12, CYLD, CYP26B1, CYP2J2, DAP3, DBT, DCAF11, DCAF6, DCLRE1B, DCPH1, DCTPP1, DDAH1, DDX1, DDX23, DDX27, DDX56, DEGS1, DENND2D, DENR, DERL2, DHX15, DHX32, DHX40, DIAPH2, DLC1, DLG5, DMXL2, DNAJB12, DNAJC13, DNAJC15, DNAJC6, DNMT3B, DNPEP, DOCK1, DPH5, DSE, DSG2, DSN1, DSPP, DTNB, DUSP11, DUSP14, DVL2, DYNC2LI1, DYNLRB1, DYNLT3, DZIP3, ECH1, ECI2, EDEM1, EDEM2, EEF1B2, EEF1D, EFHD1, EFNA1, EFNA4, EGR3, EHBP1, EHF, EIF1, EIF1AX, EIF1B, EIF2B4, EIF2S2, EIF3D, EIF3E, EIF3G, EIF3H, EIF3L, EIF3M, EIF4B, ELAC2, ELAPOR1, ELF1, ELOC, ELOVL5, ELOVL6, ELP4, ELP5, EMC2, EMC9, EMG1, ENPEP, ENPP2, ENPP4, ENSA, ENTPD1, ENTREP3, ENY2, EPCAM, EPM2AIP1, EPRS1, EPS15, ERCC1, ERCC5, ERLIN1, ESR1, EXOSC5, EXTL2, F12, FABP5, FAF2, FAH, FAM149B1, FAM216A, FAM217B, FAM234B, FAM53C, FAM8A1, FAN1, FAS, FASTK, FASTKD2, FASTKD4, FBL, FBXO28, FBXO41, FBXW4, FECH, FERMT1, FGFR4, FLAD1, FLNB, FMO1, FOXJ3, FOXN3, FPGT, FRAT1, FTL, FTO, FXN, G6PC3, GADD45B, GAGE1, GAGE4, GALC, GALK2, GALT, GART, GAS2L1, GATD3, GBA1, GCC2, GCFC2, GDAP1, GEMIN6, GGCT, GLA, GLB1, GLMN, GLT8D1, GMPPA, GMPR2, GNAI3, GNAS, GNG12, GNG13, GNPAT, GNPDA1, GOLGA4, GPATCH1, GPBP1L1, GPD1L, GPN1, GPN3, GRN, GSS, GSTM3, GSTO1, GTF2E1, GTF2F2, GTF2H1, GTF2H2, GTF3A, H2AZ2, H2BC5, H3-3B, HAUS2, HAX1, HBA1, HBP1, HCFC1R1, HDGFL3, HEATR1, HEBP1, HECA, HEMK1, HEXA, HIGD2A, HILPDA, HIRIP3, HLA-F, HLTF, HMGN3, HMGN4, HNRNPA2B1, HNRNPDL, HSD17B10, HSD17B14, HSPA14, HSPB1, HSPB8, HSPD1, HSPE1, HYPK, IARS1, IARS2, ICAM3, ID2, ID3, IDH1, IDH2, IER3, IFT122, IFT52, IFT57, IFT74, IGSF3, IMP4, IMPDH2, INSIG2, INTS12, INTS3, INTS7, INTS8, IPO4, IQCB1, IRF4, ISCA1, ISCU, ISOC1, ITCH, ITGAE, ITGB3BP, ITPK1, ITPR1, ITPRID2, ITSN2, IVD, JPT2, JTB, KAT8, KATNA1, KBTBD4, KCNK1, KCNK5, KCTD3, KIF5C, KIFBP, KLF8, KLHL23, KLHL24, KLHL5, KRT13, KRT24, LAMTOR2, LAMTOR5, LANCL1, LANCL2, LCMT1, LDOC1, LEFTY2, LGTN, LIMK2, LIN37, LIPT1, LMO2, LONP1, LONP2, LPCAT4, LRIG1, LRRC40, LSM3, LSM7, LTA4H, LY96, MACF1, MALT1, MAN1A2, MAP3K4, MAP3K8, MAST3, MATCAP2, MBD2, MBD3, MBD5, MBIP, MBNL1, MCM2, MCTP1, MECOM, MED12, MED16, MEST, MET, METTL3, METTL5, MFSD1, MGAT4A, MGP, MGST3, MINPP1, MKRN1, MLH1, MLLT11, MME, MMP9, MNT, MOCOS, MOCS2, MORF4L1, MPC2, MPHOSPH10, MPST, MREG, MRM3, MRPL13, MRPL24, MRPL3, MRPL40, MRPL48, MRPL9, MRPS22, MRPS27, MRPS33, MRPS35, MRPS6, MRPS7, MSMB, MSRB2, MSTO1, MTCP1, MTDH, MTIF2, MTMR1, MTMR11, MTRF1, MTUS1, MTX1, MYB, MYC, MYLK, MYO1B, MYT1, MZF1, NACA, NAE1, NAP1L1, NAPG, NARS1, NASP, NBN, NBR1, NCAM2, NCK1, NCKAP1, NDUFA6, NDUFA7, NDUFA8, NDUFA9, NDUFAF1, NDUFB11, NDUFB2, NDUFB8, NDUFS2, NDUFV2, NEK3, NET1, NFIB, NGDN, NGLY1, NHERF1, NHP2, NIF3L1, NIPSNAP2, NIT1, NIT2, NME1, NOL11, NOL8, NOLC1, NOP10, NOP16, NOP53, NOP56, NOTCH2, NPM1, NPRL2, NPTN, NPY1R, NR3C1, NR4A2, NR5A2, NRAS, NREP, NSA2, NSD1, NT5E, NUAK2, NUBPL, NUCB2, NUDT18, NUDT2, NUDT6, NUP37, NUP43, NVL, OAZ1, OAZ2, OGDHL, ORC4, OSGEPL1, OSGIN2, OSTF1, OXA1L, P2RX4, P2RY6, P3H4, P4HTM, PABPC4, PAGR1, PARP2, PARP6, PARVB, PBK, PBX1, PBXIP1, PCCB, PCK2, PCM1, PCMT1, PCP4, PDCD11, PDCD2, PDCD4, PDCD6IP, PDCL3, PDE4DIP, PDGFC, PDGFRL, PDHA1, PDHB, PDHX, PDS5A, PDZK1, PDZRN3, PEX11A, PEX12, PEX3, PEX7, PFDN4, PFKM, PGAM1, PGM1, PGR, PGS1, PHB2, PHF10, PHF20, PHF21A, PHGDH, PI4KB, PIAS2, PIGP, PIK3C3, PIK3R4, PISD, PJA1, PKIG, PKNOX1, PLAGL1, PLCG1, PLCH1, PLEKHF2, PLGRKT, PLP2, PMF1, PMS1, PMVK, PNPO, PNRC2, POGZ, POLD2, POLG2, POLI, POLR2B, POLR2K, POMZP3, PON2, POP5, PPA1, PPIA, PPIE, PPIG, PPOX, PPP1CC, PPP2R3A, PPP3CB, PPP3CC, PRAF2, PRCP, PRDM4, PRDX3, PRDX6, PRICKLE4, PRKAR1A, PRKRA, PRLR, PRMT2, PRMT5, PROS1, PRPF38B, PRPS2, PRUNE1, PSMA5, PSMB4, PSMB7, PSMD4, PSME1, PSME2, PSMG1, PSTPIP2, PTGER3, PTPN6, PTRH2, QPRT, QTMAN, R3HDM1, RAB13, RAB27A, RAB29, RAB5A, RABGAP1L, RABGGTB, RACK1, RAD50, RAD51C, RAE1, RAF1, RALBP1, RALGAPA1, RALGAPB, RAP1A, RAPGEFL1, RASGRP1, RBBP6, RECQL, REEP1, REL, REPIN1, RET, RFC1, RFX5, RFXANK, RHOB, RHOBTB3, RHOC, RIDA, RIOX2, RLN2, RMND1, RNF187, RNF41, RNF43, RNPEP, RPL10, RPL10A, RPL13A, RPL14, RPL15, RPL17, RPL18, RPL18A, RPL19, RPL23, RPL23A, RPL24, RPL26L1, RPL28, RPL29, RPL3, RPL31, RPL35, RPL36, RPL36AL, RPL4, RPL5, RPL7, RPL9, RPLP0, RPRD1A, RPS12, RPS13, RPS15, RPS15A, RPS16, RPS17, RPS19, RPS20, RPS24, RPS27, RPS27A, RPS4X, RPS5, RPS7, RPSA, RPUSD2, RRAD, RSAD1, RSBN1, RSL1D1, RSU1, RTCB, RTF2, RUFY1, RUVBL1, RUVBL2, RWDD2A, S100A13, S100A8, S100PBP, SARAF, SCAF11, SCAMP3, SCN1A, SCNM1, SDC2, SDHA, SDR39U1, SEC13, SEC22B, SELENOP, SEMA3B, SEPHS2, SERPINA1, SERPINA3, SESN1, SETMAR, SF3B1, SF3B3, SF3B5, SFXN1, SGCG, SGK3, SH3BP5, SH3GLB1, SHLD2, SHQ1, SHROOM2, SIAH1, SIAH2, SIPA1L1, SLC15A2, SLC16A6, SLC24A1, SLC25A12, SLC25A23, SLC25A24, SLC25A6, SLC26A2, SLC27A3, SLC33A1, SLC35A2, SLC35A3, SLC35A5, SLC35E3, SLC37A4, SLC38A2, SLC39A6, SLC71A2, SMAD7, SMARCA2, SMARCAL1, SMARCE1, SMC4, SMC5, SMPDL3A, SMPDL3B, SNAP25, SNAPC5, SND1, SNRPE, SNX10, SNX2, SNX24, SOCS2, SOD2, SON, SORD, SPAG5, SPAST, SPATA7, SRGAP2, SRP14, SRSF10, SRSF11, SRSF6, SS18, SSB, SSBP1, ST7, ST8SIA3, STAP2, STARD13, STAT1, STAT6, STATH, STC2, STK17A, STN1, STS, STUB1, STX16, STX8, SUCLG2, SUMO1, SUMO2, SUMO3, SUOX, SUPT7L, SUSD4, SYF2, TAB2, TACC1, TADA3, TAF1B, TAF2, TAF9, TANK, TARBP1, TARS2, TASOR, TASOR2, TATDN2, TBC1D19, TBC1D31, TBC1D5, TBCD, TCF3, TCN1, TCP1, TECR, TENT5C, TEX10, TFAP2C, TFDP2, TFF1, TFG, TGFB1, TGFBR2, TGIF2, THG1L, THNSL1, THOC5, TIMM44, TJP3, TM4SF1, TM6SF1, TMED5, TMEM14A, TMEM183A, TMEM187, TMEM43, TMF1, TMPO, TMSB10, TNFRSF11B, TNNT1, TOMM20, TOMM70, TOP1, TOP2A, TOP2B, TOX4, TP53I3, TPD52L1, TPGS2, TPM1, TPT1, TRAF3IP2, TRAK2, TRG, TRIM23, TRIM24, TRIM33, TRIM45, TRIM52, TRMO, TRPS1, TSG101, TSNAX, TST, TTC1, TTC39A, TTF2, TTI2, TUBA1A, TUBB, TUBB6, TUFM, TWNK, TWSG1, TXNL4A, TYW2, U2SURP, UBA3, UBA52, UBAP2L, UBB, UBE2E1, UBE2L3, UBE2L6, UBE3B, UBL3, UBP1, UFC1, UGP2, UIMC1, ULK2, UNC13B, UNG, UQCC1, UQCR11, UQCRB, USO1, USP13, USP18, UST, UTP25, UTP6, UXT, VAPA, VGLL4, VPS26C, VPS28, VPS41, VPS45, VPS4B, VTCN1, WASF1, WASHC2A, WASHC2C, WASHC3, WASHC4, WDR12, WDR13, WDR3, WDR43, WDR48, WDR7, WDR73, WNK1, WWTR1, XBP1, XPC, XPO7, XRCC6, YWHAE, ZBTB1, ZBTB11, ZDHHC17, ZEB1, ZFAND5, ZFP64, ZHX2, ZHX3, ZMAT5, ZMYM1, ZNF140, ZNF142, ZNF146, ZNF200, ZNF22, ZNF239, ZNF280D, ZNF287, ZNF32, ZNF350, ZNF354A, ZNF432, ZNF83, ZSCAN31, ZSCAN5A, ZZZ3

Column: pone.0001816.s001.xls-EGFR_down_Creighton-Symbol
Genes (874): AAR2, ABCA3, ABCA5, ABCF2, ABHD11, ABHD2, ACAA1, ACACB, ACKR3, ACLY, ACO1, ACOT13, ACOT2, ACOX3, ACP1, ACP6, ADCK2, ADCY9, ADGRG1, ADH5, ADIPOR2, ADNP, AFDN, AGO1, AGR2, AHCY, AHNAK2, AK2, AKAP7, AKTIP, ALDH3A2, AMZ2, ANAPC5, ANGEL1, ANK3, ANKMY2, ANKRA2, ANKRD36B, ANO10, ANXA9, AP3S1, AP5M1, APAF1, APIP, APOE, APPBP2, AQR, AR, ARF5, ARFGEF2, ARHGAP11A, ARHGAP4, ARHGEF9, ARL1, ARL4A, ARL6IP5, ARMC9, ARMCX1, ARMCX6, ASB13, ATAD2, ATF5, ATF7IP, ATP11A, ATP13A1, ATP2A3, ATP5F1A, ATP5F1C, ATP5MC1, ATP5MF, ATP5MJ, ATP6AP1, ATP6V0A4, ATP6V0B, ATP6V0E1, ATP6V0E2, ATP6V1F, ATP8A1, ATRAID, AURKA, AURKB, AVL9, AVPI1, B4GALT7, BAD, BAG1, BARD1, BASP1, BBS4, BCKDHA, BCL2, BCS1L, BDH1, BDKRB2, BEX3, BIRC5, BLTP2, BLVRA, BNIP1, BNIP3L, BPTF, BRCC3, BRIP1, BTD, BTG1, BUB1, BUB1B, C19orf53, C2CD5, CADM1, CALM1, CALML5, CANX, CARF, CASP6, CAT, CBX1, CCDC170, CCDC28A, CCDC47, CCHCR1, CCNB2, CCNG1, CD151, CD300A, CD302, CDC25B, CDC42EP4, CDK13, CDK5, CDKN2C, CDKN2D, CDYL, CELSR2, CELSR3, CENPM, CENPU, CEP43, CERS2, CETN2, CFAP206, CGREF1, CHCHD3, CHD3, CHD4, CHPT1, CHST12, CHST5, CITED2, CKS1B, CLDN3, CLEC11A, CLK1, CLN3, CNOT6, COA3, COIL, COMMD4, COMMD8, COPS6, COPS8, COQ7, COQ8A, COX11, COX5B, COX6C, CPE, CPS1, CRBN, CREB3L2, CREBL2, CREBZF, CRYZ, CSE1L, CTNND2, CTSB, CTSD, CTSH, CUL1, CUL3, CUX1, CYBA, CYP26B1, CYP2J2, DAG1, DBP, DCAF11, DCAF6, DCLRE1B, DCPH1, DCTPP1, DDAH1, DDAH2, DDB2, DDR1, DDX27, DDX41, DDX46, DEPDC1, DERA, DGCR6, DHX40, DIAPH2, DKC1, DLC1, DMXL2, DNAJB12, DNAJC9, DNASE1L1, DNPEP, DOP1B, DPYSL2, DRD1, DSG2, DSN1, DTYMK, DYNLT3, E2F8, ECI2, EFCAB11, EFCAB14, EFHD1, EFNA4, EFNB2, EHF, EIF2B1, EIF3E, EIF4B, ELAPOR1, ELF5, ELOVL5, ELP5, EMC9, EMD, ENDOG, ENPEP, ENPP4, ENTPD1, ENTREP3, EPB41L1, EPM2A, EPS15, EPS8, ERBB3, ERCC5, ERGIC3, ESR1, F12, FAAH, FAM149B1, FAM162A, FAM168A, FAM216A, FAM234B, FAM3A, FAM50A, FAM53B, FAM8A1, FANCI, FASTK, FBXO28, FBXO41, FBXO9, FECH, FGF12, FGFR4, FIG4, FIS1, FLAD1, FLNB, FN3KRP, FOXN3, FPGT, FRAT1, FRAT2, FTL, FTO, FUCA1, FUT9, FXYD3, G6PC3, GABARAP, GABRB3, GAGE1, GAGE4, GALC, GALNT11, GALNT12, GALR2, GAPVD1, GAS2L1, GAS6, GATD3, GBA1, GCAT, GCHFR, GCLC, GDI2, GGA2, GGCT, GID8, GIGYF2, GLA, GLB1, GLT8D1, GM2A, GNA14, GNAS, GNG12, GNPAT, GOLM1, GPBP1L1, GPC5, GPD1L, GPRASP3, GPS2, GPSM2, GRHPR, GRK6, GRN, GSS, GSTM4, GTF2E1, GULP1, GUSB, H2AZ2, H2BC5, H3-3B, HACD3, HADH, HAGH, HBP1, HCFC1, HCFC1R1, HEBP1, HECA, HECTD3, HEMK1, HEXA, HIGD2A, HILPDA, HIRIP3, HLA-DRB3, HMGB3, HMGN3, HMMR, HNRNPAB, HNRNPH1, HOXC13, HOXC6, HPGD, HSD17B11, HSF2, HSPA4L, HUS1, ICAM3, ICMT, ID2, IDH1, IDH3G, IFT122, IFT52, IFT74, IGFBP5, IGSF3, IK, IMPDH1, ING2, IRS1, ISOC1, ITGAE, ITGB3BP, ITGB5, ITM2C, ITPK1, ITPRID2, IVD, JARID2, JTB, KAT6B, KATNA1, KATNB1, KAZALD1, KCNK15, KCNK2, KCNK5, KHK, KIF20A, KIF2C, KIF3C, KIF4A, KIF5C, KLHDC3, KRT13, KRT19, KRT24, LAMTOR2, LANCL1, LANCL2, LARGE1, LCMT1, LGTN, LIMA1, LIN7A, LLGL2, LMAN2, LONP2, LRPAP1, LRRC1, LRRC40, LSM14A, LSM4, LSM8, LSS, LTA4H, LTBP1, LUC7L2, LYRM2, MADD, MAGED2, MAGEH1, MAN2B2, MANBA, MAPK13, MAPK9, MARCKS, MARCKSL1, MAST2, MATCAP2, MBD3, MBOAT7, MCF2L, MCM10, MCM2, MCM5, MCOLN1, MCOLN3, MCTP1, MDC1, MECOM, MECP2, MED13, MED16, MED21, MED8, MEST, MET, METTL3, MFF, MGAT4B, MGST2, MKI67, MKLN1, MKRN1, MLF1, MLPH, MOCS2, MPHOSPH9, MRPS6, MRS2, MSH2, MSH6, MSMB, MSRB2, MSX2, MTCP1, MTIF2, MTMR1, MTMR4, MUC5AC, MXD3, MYB, MYCBP, MYH10, MYT1, N4BP3, NAA10, NAGA, NAP1L1, NAPG, NARS1, NASP, NBPF1, NBR1, NCAM2, NCAPD3, NCAPG2, NCAPH, NDUFA2, NDUFA3, NDUFA7, NDUFA8, NDUFB1, NDUFB11, NDUFB2, NDUFB8, NDUFS5, NECAB3, NET1, NFIB, NHERF1, NHP2, NIPSNAP2, NME3, NMU, NOSIP, NOTCH2, NPAT, NPC2, NPM1, NPRL2, NR4A2, NR5A2, NREP, NSD1, NT5E, NUDCD3, NUDT4, NUDT6, NUMA1, NUP205, NUP43, OBSL1, ORC5, ORC6, OSBPL9, OSER1, OSR2, OVOL2, P2RX4, P4HTM, PAAF1, PABPC4, PAFAH1B3, PAGR1, PAK4, PARP6, PASK, PBX1, PBX3, PCCB, PCIF1, PCLAF, PCMT1, PCNA, PCP4, PCYOX1, PCYT2, PDCD2, PDCD4, PDE6D, PDK2, PDZK1, PERP, PEX14, PEX7, PGAM1, PGM1, PGR, PHF10, PIAS2, PIGF, PIGO, PIGP, PIGV, PIK3C3, PIN1, PINK1, PKIG, PLAAT3, PLK4, PLPP2, PLPP3, PMPCB, PMVK, PNRC1, PNRC2, POLA2, POLD3, POLG2, POLR2E, POLR2J, POLR2L, POMT1, POT1, PPCDC, PPDPF, PPIA, PPIE, PPIH, PPM1D, PPOX, PPT1, PRAF2, PRDM4, PRELID3A, PRICKLE4, PRKACB, PRKD3, PRKRIP1, PRMT2, PROS1, PRPF31, PRPF6, PRPF8, PRPSAP1, PSMA2, PSMA7, PSMC2, PSMC5, PSMD12, PSMD4, PTP4A1, PTPN6, PTPRF, PTTG1, PTTG1IP, PXMP4, QPRT, QTMAN, RAB13, RAB26, RAB40B, RABEP2, RACK1, RAD50, RAD54L, RALBP1, RALGAPB, RANBP9, RASGRP1, RBFA, RBL2, RBM28, RBM8A, RCN1, RECQL, REEP1, REEP4, REL, REPIN1, RET, RETREG2, RFC1, RFTN1, RFX5, RFXANK, RGL2, RHOB, RHOBTB1, RIC8B, RMC1, RMI1, RMND1, RNF103, RNF11, RNF130, RNF167, RNF32, RNF43, RPA1, RPL10, RPL13A, RPL15, RPL18, RPL26L1, RPL37A, RPP25, RPS15, RPS19, RPS21, RPS6KA5, RRAGD, RTF2, RUFY1, RUSC1, RUVBL2, S100A13, SAP130, SAYSD1, SCG2, SCRIB, SDC2, SDHA, SEMA3B, SEMA3F, SERPINA1, SESN1, SF3B3, SGCB, SGCG, SGSM2, SH3BP5, SHMT1, SIAH1, SIPA1L1, SIVA1, SLC10A3, SLC11A2, SLC15A2, SLC19A1, SLC1A1, SLC25A10, SLC25A11, SLC25A4, SLC25A6, SLC27A2, SLC27A3, SLC2A4RG, SLC35A3, SLC35E3, SLC35H1, SLC37A4, SLC39A6, SLC39A8, SLC41A3, SLC4A2, SLC50A1, SMAD2, SMARCAL1, SMARCE1, SMC4, SMG5, SND1, SNRNP200, SNRNP25, SNX10, SNX2, SNX7, SOCS6, SOD1, SORL1, SORT1, SOS1, SOX12, SPAG5, SPOP, SPSB3, SPTBN1, SSR4, SSX2IP, ST7, ST8SIA3, STAU1, STIL, STRADA, STS, STX7, STX8, SUOX, SUPT4H1, SUSD4, SYNJ2, SYPL1, TAB2, TACC3, TAF4, TAGLN, TARBP1, TARS2, TASOR, TBCD, TCEAL1, TCF3, TCFL5, TCN1, TDP1, TECR, TFDP1, TFF1, TGIF2, THOC6, TIAM1, TJP3, TK1, TM7SF2, TM9SF4, TMBIM1, TMEM14A, TMEM164, TMEM183A, TMEM187, TMEM222, TMEM59, TMEM94, TMEM97, TMOD2, TNKS, TNPO3, TOB1, TOM1L1, TOP2A, TOPBP1, TPD52L1, TPGS2, TPX2, TRA2A, TRAK2, TREX2, TRIM23, TRIM24, TRIM45, TRIM52, TRIP13, TRMT2B, TSC22D3, TSEN34, TSPAN6, TST, TTC39A, TUBA1A, TUBGCP2, TUSC2, TXNL4A, UBE2L3, UBE3B, UBL4A, UCKL1, UFC1, UIMC1, ULK2, UNC119, UNC13B, UNG, UPF1, UQCC1, UQCR10, UQCRB, UQCRH, UROD, USP1, UST, VAMP7, VBP1, VKORC1, VPS41, VRK1, VTCN1, VTI1B, WASHC2A, WBP4, WDR7, WIPI2, WRAP53, WWOX, WWP1, XPC, XPO7, YBX1, YTHDC2, YTHDF1, ZDHHC3, ZFP69B, ZGPAT, ZKSCAN1, ZMPSTE24, ZMYM1, ZMYM4, ZNF142, ZNF226, ZNF232, ZNF239, ZNF318, ZNF354A, ZNF432, ZNF444, ZNF512B, ZNF544, ZNF592, ZNF688, ZNF76, ZNF83, ZSCAN31, ZWINT
